Paper: PMC12739553
Gene lists read by software from the paper's tables and supplementary files (Rummagene). Names were converted to human gene symbols, whatever the organism studied; row order is not kept.

Column: Table1.xlsx-ISR-Table_S1_List_of_ISR-Related_Genes
Genes (79): BAG3, NUP93, RPA1, FKBP4, HSPB1, MRPL18, HSP90AB1, NUP35, RAE1, SEH1L, DNAJC7, NUP43, RPA2, MAPK3, MAPK1, POM121C, COL4A6, HSPA1B, NUP85, HSPA2, NUP210, HSPA1L, NUP153, RANBP2, DEDD2, NUP88, ST13, HSPA12B, SEC13, HSPA1A, NUP160, HSPH1, HSPA4L, AAAS, HSPA14, MAPKAPK2, ATM, DNAJC2, NUP133, HSPB2, RPA3, TNFRSF21, POM121, HSPA8, RLN1, NUP214, NUP50, NUP205, HSPA13, DNAJB1, RPS19BP1, NUP155, HSPA4, NUP107, NUP37, DNAJB6, HSP90AA1, SIRT1, BAG5, HSPA12A, SERPINH1, NUP62, NDC1, NUP54, BAG4, GADD45B, HSF1, HSPA6, BAG2, NUP98, CRYAB, CCAR2, ATR, HSPA9, BAG1, YWHAE, NUP188, TPR, GSK3B

Column: Table1.xlsx-ISR-Unnamed_1
Genes (58): PGD, PTGR1, GCLM, EPHA2, GSTM3, CES1, NQO1, CBR3, TXN, CES4A, NRG1, CBR1, PRDX6, HMOX1, AGER, EPHA3, PDGFB, GPX3, CES2, ABCC4, GCLC, BLVRB, TGFBR2, ME1, MAFG, TGFA, SOD3, FGF13, GSTM4, MAFF, MGST3, RXRA, ALDH3A1, PPARD, TGFB2, MGST2, GSR, EGR1, KEAP1, G6PD, GSTM2, GPX2, GSTA1, GSTA4, CES3, TXNRD1, ABCC3, SERPINA1, HBEGF, GSTM5, GGT1, NFE2L2, HGF, GSTP1, TXNRD3, SQSTM1, TGFB1, PRDX1

Column: Table1.xlsx-ISR-Unnamed_2
Genes (47): QRICH1, TBL2, ERN1, DERL1, STUB1, ATF6, SERP2, DERL2, HERPUD2, STC2, PPP1R15A, ERMP1, HERPUD1, CREB3L1, TMED2, VCP, AMFR, ATF6B, CREB3, CREB3L4, MBTPS2, CREB3L2, TMTC4, ATF4, RHBDD2, WFS1, DERL3, PARP16, VAPB, CCND1, CREBZF, MBTPS1, ATF3, XBP1, DDIT3, CDK5RAP3, OS9, HSPA5, ERLEC1, EIF2AK2, DNAJC10, CTH, EIF2S1, EIF2AK3, PTPN1, SERP1, YOD1

Column: Table1.xlsx-ISR-Unnamed_3
Genes (115): BMP7, RPTOR, BNIP3L, PHB2, SRC, MPL, MTOR, BRIP1, E2F1, HYOU1, KCNMB1, EGLN3, NOTCH1, TIGAR, SIRT2, PRKCE, PINK1, CPEB2, IRAK1, ADO, BCL2, TWIST1, RBPJ, SDHD, CCNA2, PMAIP1, NPEPPS, SIRT4, GNGT1, PLK3, TREM2, NDNF, MGARP, MDM2, PDK3, KCNK3, VASN, SLC29A1, STC1, FMN2, MDM4, EGLN1, SUV39H1, RGCC, GATA6, ACAA2, JUND, DDR2, FOS, AQP1, BAD, ATP7A, VEGFA, MIEF1, EGLN2, P4HB, CARD16, SUV39H2, SDIM1, EPAS1, CBS, NDRG1, SFRP1, MYC, CFLAR, FABP1, CASR, SLC8A3, ZFP36L1, NKX3-1, ENDOG, PGK1, PTGS2, MT3, UBQLN1, MLST8, PTGIS, AQP3, SCN2A, RORA, CLCA1, OPRD1, AK4, HILPDA, TP53, SLC9A1, LMNA, FAM162A, SLC2A4, PRKAA1, CITED2, ERO1A, KCND2, DNMT3A, NOP53, UCN3, VHL, ADAM8, STOX1, ATF2, ANGPT4, CPEB1, PDK1, PPARG, EDN1, HP1BP3, HIF1AN, CYBB, CDKN1B, HIF1A, TERT, HIPK2, KCNK2, SLC8A1, BNIP3

Column: Table1.xlsx-ISR-Unnamed_4
Genes (232): APLF, ABL1, RAD51, SPIDR, IKBKG, RBBP6, MICA, NUPR2, USP47, FAM111A, ERCC8, DCUN1D5, XIAP, BABAM2, CBX1, WDR4, CRADD, TOP2A, NEK4, TOPBP1, TP53BP1, HMCES, FOXP1, CHD1L, BCL6, SUSD6, BTG2, VCPIP1, SETX, USP28, TTC5, IMMP2L, BRAT1, BARD1, CASP2, SLF1, HUS1, RFWD3, FANCF, TLK2, YY1, IRF3, NUAK1, ZBTB38, RAD17, SPDYA, RBX1, MCM7, TP73, BRCA1, NIPBL, ZC3H12A, CBL, PPP4R3C, CIB1, UBR5, TLK1, NOP53, TRAF6, APC, CHD2, SPATA18, NCOA6, DCPH1, FLYWCH1, SPRTN, SAMHD1, RAD50, BATF, TAF1, RNF8, HPF1, HERC2, OTUB1, OARD1, RAD9A, UBQLN4, DDB1, NRDE2, USP10, SMC5, AATF, WDR76, FBXO45, CHCHD6, RBM24, RPS3, NPAS2, TAOK3, TIMELESS, ZBTB40, MORC2, UFL1, ZNF385A, CCNK, UBA1, FANCL, UBE2B, SHPRH, RIF1, PSEN1, DDX11, TANK, NFATC2, BAZ1B, CDK3, HELB, BRSK1, VAV3, STK11, CASP9, MNDA, LYN, SGK1, MAPK15, CUL4B, POLE3, FANCG, CHEK1, OGG1, SLF2, BLM, FBXO31, PARP1, RAD18, PRAP1, FAAP20, MRNIP, ALKBH7, UBE2T, RAD51AP1, MCM9, TOPORS, PIERCE1, BOD1L1, PSME4, PRKDC, DTX3L, CFAP410, MACROD1, RAD1, CDKN2AIP, UBE2E2, POLK, YAP1, TRIP12, PAXX, BCL3, METTL3, POLB, DTL, NFAT5, INIP, XRCC5, DDR1, RNF168, ETAA1, CCDC13, SETD1A, MRE11, DYRK2, ASH2L, PAK1, STXBP4, MACROD2, KAT5, ATMIN, XRCC3, NABP2, CDKN1A, CENPS, MTREX, ZMAT3, TAF9, CUL4A, ZRANB3, MMS19, ALKBH8, CASP3, GNL1, MCM8, MCM10, TAOK2, VRK1, SMARCAL1, SIRT7, CHEK2, IRF7, CTLA4, SMC6, NAE1, ACER2, DDB2, PCLAF, PIDD1, HROB, WAC, MEN1, POLQ, RNF169, WRN, WDR48, SPINDOC, TAOK1, ZBTB1, PARP4, PPP4R3A, SETD7, TRAIP, INTS3, MASTL, CBX3, ZBTB4, ZDHHC16, NABP1, CGAS, TFDP3, SLFN11, PPP4R3B, APBB1, MCTS1, PHF1, FOXO1, CBX5, CTC1, H2AX, FBH1, BRD4, KIN, RBBP5, UBA7, USP16

Column: Table4.xlsx-Genes-Unnamed_1
Genes (146): LAX1, KRT10, FLG, ITM2C, FCRL5, MMP12, COL15A1, ADA2, PLPP5, P2RY8, HBA1, MAMDC2, EVI2B, ELOVL4, CKAP2, COL4A2, FCRLA, DSC1, CXCL6, MMP3, PPBP, JCHAIN, EPCAM, ABCA12, IL10RA, SERPINI1, SASH3, FLG2, CXCR4, CD27, POF1B, CCL18, PLAT, C3, PROK2, BPIFC, IGH, ATP6V1C2, CPNE5, PIM2, LY96, CYTIP, SPAG4, CALML5, LY6G6C, ODAM, SLC27A6, THEMIS2, NPR3, ASPRV1, HCLS1, NEFL, DUSP5, KRT2, FKBP11, TAGAP, SEL1L3, CD19, SLC16A9, LCE2B, DNAJB9, TNFRSF17, CLDN20, HPGD, SELE, RHOH, ICAM2, NCF4, MMP1, HLF, PLAC8, DDIT4L, ENPP2, SACK1C, COBL, FCGR2B, MME, ENTPD1, SLAMF7, COL4A1, ZBP1, SAA1, PTP4A3, CD79A, SFRP4, CDSN, IL2RG, MZB1, LCE1B, AADACL2, FCGR3A, CD38, CAPNS2, WFDC5, CYP24A1, ICAM3, RGS1, RAC2, CSF3, MUC15, PNOC, CTSH, SELENOM, RCSD1, KRT1, CD177, RPTN, CWH43, GPR160, IGLL5, RNASE6, FCGR3B, SLC19A2, CCN2, CXCL13, PECAM1, MMP13, IGK, ANKRD29, SEL1L, CSF2RB, CCN1, CORO1A, VCAN, CXCL1, SPAG17, ZNF275, MMP7, PDZRN4, IL1B, TENT5C, CXCL8, FUT8, AHNAK2, RGS4, ST6GAL1, C16orf54, FCN1, SELL, DAPL1, CFI, SRGN, STAP1, EGFL6, CXCL12, AADAC

Column: Table4.xlsx-Genes-Unnamed_2; Table8.xlsx-03_diff_immune_cell_gene_cor-Unnamed_2
Genes (5): YOD1, FOS, HSPA13, DERL3, BTG2

Column: Table4.xlsx-Genes-Unnamed_3
Genes (524): DTX3L, CLCA1, CASR, TRIP12, EPAS1, TPR, DERL1, TMTC4, RORA, EIF2S1, TGFBR2, RIF1, VCPIP1, GPX2, SLC8A3, PTPN1, ACER2, MRE11, SFRP1, SMC6, PPP1R15A, AATF, FANCF, RBBP5, RAD9A, HMCES, ZC3H12A, EGLN1, CCNA2, CREB3L4, TLK1, UBQLN1, TP53, BRSK1, SLF1, RNF169, IRAK1, NFATC2, DNAJC10, PRKAA1, CCAR2, CENPS, NUP62, DCUN1D5, DEDD2, MT3, CDKN1B, SGK1, MCM9, TMED2, IRF3, ALKBH8, ZBTB4, TAOK2, CES2, IMMP2L, NUP133, RNF8, RPA3, SEC13, KCNK3, GATA6, RLN1, HYOU1, FGF13, NPAS2, CITED2, ZRANB3, TOP2A, APLF, QRICH1, NUP93, MNDA, HUS1, ABL1, SPRTN, MCM10, EGLN2, PAK1, ABCC4, SHPRH, SERP2, CRADD, CHD1L, BNIP3, H2AX, BLVRB, INIP, PPP4R3C, TERT, DNMT3A, GCLC, NUP188, ASH2L, HERC2, ATF6B, ALDH3A1, SAMHD1, SLC2A4, DDB2, NUP205, UBQLN4, CUL4B, NUP155, PAXX, RPA2, PRKDC, CIB1, MASTL, ABCC3, TBL2, BRAT1, RGCC, RAD50, ERO1A, NUP214, ST13, KCND2, EGLN3, AQP1, STUB1, P4HB, TIGAR, POM121C, HSPH1, ALKBH7, BABAM2, CDKN1A, HERPUD2, MGST2, OPRD1, HSPA1A, MTOR, PIDD1, NUP50, G6PD, NUPR2, SDHD, FKBP4, SPIDR, IKBKG, CCDC13, DCPH1, SPINDOC, DDX11, ATM, FOXP1, FBXO45, TGFB2, MGARP, SETD1A, BRD4, APBB1, NPEPPS, DNAJC2, PSME4, AMFR, SLC8A1, UBE2E2, MAPK3, CTLA4, MAPKAPK2, MBTPS2, RAD17, SLFN11, MCTS1, TFDP3, SQSTM1, CPEB1, SERP1, RPS3, HSP90AB1, PGD, BATF, DDIT3, HSPA4L, CDK3, NUP37, GSTA1, VEGFA, KIN, VAPB, CUL4A, NUP210, HGF, EDN1, PLK3, ATP7A, GADD45B, GSR, GPX3, ZBTB38, ZDHHC16, CTC1, HERPUD1, SUSD6, SERPINA1, ETAA1, BMP7, DERL2, HSPA14, MAPK15, NUP43, SRC, HSPA5, PARP4, STC1, CREBZF, KCNMB1, DNAJB1, ZFP36L1, TIMELESS, IRF7, MAFF, FANCG, TANK, PTGS2, HELB, SEH1L, NQO1, DDR2, MDM4, NRDE2, TAOK1, ATF4, NUAK1, PDGFB, CCNK, STK11, WDR48, DTL, GSK3B, USP16, OARD1, RBPJ, XRCC5, HP1BP3, BAG4, SDIM1, SUV39H1, RPA1, NUP160, SIRT7, TGFA, CBR1, WAC, NUP54, CFLAR, TNFRSF21, CES4A, GSTA4, WDR4, RBBP6, FOXO1, SETX, XRCC3, GNL1, FLYWCH1, NOP53, BARD1, CREB3L1, SPATA18, HSPB2, ERLEC1, HSPA12A, CCND1, MORC2, BCL3, VAV3, CBX1, MCM8, RANBP2, CHEK1, CHCHD6, MCM7, BCL6, PDK1, KAT5, BAZ1B, CDK5RAP3, PPP4R3A, SETD7, TRAF6, YY1, USP28, AAAS, BAG5, EPHA3, ZBTB1, CPEB2, FAM111A, HIF1AN, NCOA6, UBR5, RAE1, HIF1A, CARD16, MACROD1, ZNF385A, NDC1, ATF2, OTUB1, HSPA1B, BOD1L1, PRDX1, SLC29A1, MRNIP, VRK1, PPP4R3B, SIRT2, BAG3, APC, MLST8, TXNRD1, GSTM5, CBL, WDR76, HSPA4, PRKCE, UCN3, NAE1, SPDYA, PDK3, TOPORS, MDM2, INTS3, SIRT4, POLQ, HSPA12B, AK4, PINK1, CASP9, CGAS, HSPA6, KCNK2, ERMP1, GGT1, AGER, EIF2AK2, TOPBP1, CBS, RAD1, HSPA9, ENDOG, STC2, POLK, RBM24, PARP16, VCP, TGFB1, DNAJC7, STOX1, MICA, NUP35, MIEF1, NRG1, STXBP4, EPHA2, ME1, LYN, HSF1, YWHAE, UBE2T, CFAP410, GCLM, MMS19, CBX3, RFWD3, TAF9, TP53BP1, NOTCH1, SCN2A, CTH, UBA7, NABP2, OGG1, NUP88, CASP2, CREB3L2, CREB3, ACAA2, PTGIS, DDB1, HSPA1L, UBA1, DNAJB6, NEK4, DYRK2, POM121, HSPA2, NDRG1, USP10, ATR, NUP153, FBH1, RNF168, FAAP20, MYC, POLE3, CYBB, ATMIN, YAP1, SLF2, JUND, VASN, HSPA8, TXNRD3, HSP90AA1, MGST3, FMN2, POLB, VHL, ATF6, BRCA1, CHEK2, WFS1, ERN1, TLK2, HBEGF, SOD3, AQP3, HILPDA, LMNA, PARP1, PTGR1, HIPK2, PCLAF, BCL2, PMAIP1, NABP1, SMARCAL1, HMOX1, KEAP1, PPARD, ATF3, NFE2L2, RAD51, TWIST1, PRDX6, SLC9A1, SMC5, RXRA, USP47, GNGT1, FAM162A, E2F1, EGR1, CHD2, ZMAT3, NIPBL, OS9, MBTPS1, FABP1, UFL1, GSTP1, CBR3, PPARG, TAF1, BAG1, PIERCE1, PRAP1, XIAP, RBX1, GSTM4, CDKN2AIP, PHB2, CES1, HROB, HPF1, NUP98, CRYAB, BAG2, MPL, TXN, MAFG, BLM, WRN, RPTOR, HSPB1, MRPL18, GSTM2, NUP85, NKX3-1, NUP107, MACROD2, FBXO31, SUV39H2, ADO, RPS19BP1, ZBTB40, BAD, MEN1, NDNF, ERCC8, TTC5, CBX5, BRIP1, COL4A6, METTL3, EIF2AK3, CASP3, FANCL, PHF1, TRAIP, TREM2, RHBDD2, ANGPT4, NFAT5, SIRT1, RAD51AP1, ADAM8, RAD18, XBP1, UBE2B, PGK1, TP73, PSEN1, SERPINH1, MAPK1, MTREX, GSTM3, TAOK3, CES3, BNIP3L
